Paper: PMC4422778
Source: Rummagene, which extracts columns of genes from supplementary tables. Genes are given as human symbols even where the study used another organism, and not in the table's order.

Column: nihms674446.pdf-1-Sample
Genes (7): RPS15, RPS25, TNFAIP3, RPS28, RPS21, RPS17, RPS23

Column: nihms674446.pdf-2-Gene
Genes (5): COQ8A, SKIC3, ALDH7A1, IGHMBP2, SLC46A1
